Paper: PMC4459868
Source: Rummagene, which extracts columns of genes from supplementary tables. Genes are given as human symbols even where the study used another organism, and not in the table's order.

Column: mmc6.xlsx-Sheet1-Supplementary_Table_4_Small_interference_RNAs_siRNAs_and_cloning_primers
Caption: Supplementary Data
Genes (6): TAGLN, IGFBP5, COL3A1, FBN1, FSTL1, SPARC

Column: mmc3.xlsx-Main-Unnamed_2
Caption: Supplementary Data
Genes (221): HSPA8, CCN2, MDH2, ACCS, MASP1, A2M, YWHAE, HSP90AB1, COL4A2, COL3A1, THBS2, C1S, COL11A1, HSPA5, ALDOA, KRT15, KRT25, C1R, LAMA4, COL5A2, MMP2, NID1, LAMB1, LAMC1, GDI1, YWHAH, ENO2, B2M, ACTA1, BGN, LDHA, STC2, PDIA6, COL2A1, NME1, CLEC3B, LOXL2, DKK3, ISLR, PSG5, SRL, KRT27, NELFE, PPIA, ACTB, IGFBP5, ACTR3, TXNDC5, PLOD1, PGK1, POSTN, MSN, GDI2, CFB, DCN, EEF2, KRT2, RNH1, THBS1, TPM1, PDIA3, PLOD3, ALDOC, KRT9, TUBA1C, FLT1, LTF, MYH14, LDHB, GSN, WARS1, ANXA2, EDIL3, MYH9, MDH1, POTEI, ACTN2, KRT83, TPI1, CALU, HTRA1, HSP90B1, APP, KRT76, LGALS1, KRT35, PLTP, POTEF, COL6A1, INHBA, TGFBI, KRT19, SERPINE2, CTSD, PARK7, FSTL1, SLA2, ACTN3, ITGBL1, KRT31, WDR1, CALR, EZR, ECM1, NME2, KRT6C, YWHAZ, CTHRC1, CFL2, RDX, COL5A1, CST3, KRT34, ALB, NID2, CLEC11A, PLS3, SERPING1, PSAP, FBLN1, CTSB, ACTG1, HSPA2, KRT24, TPM4, PSMB1, COL4A5, YWHAQ, LGALS3BP, QSOX1, XPNPEP1, ENO3, PLOD2, ACTN4, CLU, KRT85, TAGLN2, KRT5, VCL, TIMP1, MFGE8, COL1A1, KRT77, KRT33B, SPON2, IGFBP6, PXDN, KRT79, PPIB, HSPA1L, LGMN, KRT4, POTEJ, MMP1, YWHAB, SDF4, KRT81, GAPDH, CFL1, P4HB, SFN, B4GALT1, TUBA4A, SERPINF1, KRT1, COL1A2, IL6, SERPINE1, EXT2, NUCB1, PEBP1, SPARC, PDIA4, IGFBP7, KRT6B, TXNRD1, COL4A1, KRT10, EFEMP1, ACTBL2, HSP90AA1, HSPA1A, SERPINH1, ACTA2, KRT17, SEMA7A, SERPINC1, PGAM1, PALM2AKAP2, KRT28, GSTP1, GGH, PRDX1, ACTN1, YWHAG, KRT3, EXT1, KRT14, TAGLN, GPI, IGFBP4, LUM, CPAP, KRT37, CLSTN1, FKBP10, VASN, TIMP2, PFN1, KRT16, VIM, PKM, PCOLCE, FKBP1B, KRT75, ENO1, GLYATL3, COL6A2, POTEE, AHSG, PTX3
